Paper: PMC2683933
Gene lists read by software from the paper's tables and supplementary files (Rummagene). Names were converted to human gene symbols, whatever the organism studied; row order is not kept.

Column: pone.0005713.s003.xls-Mineri_et_al_Table_S2-Gene_symbol
Caption: biological function. Four main functional categories were identified in this way (Figure 1 and **Table S2**)  Functional classification of differentially expressed genes. Genes are grouped according to their most likely function, deduced from Gene Ontology annotations and from data available in published literature.(0.05 MB XLS)  Click here for additional data file
Genes (44): ATP5F1D C1QBP CCNE2 CREB3 DUSP1 EEF2 EIF2S1 EIF2S3 EIF4A1 EIF4B EIF5 EIF5A ELAC2 GADD45A GOT2 GSPT1 HADH HDAC1 LARS2 LONP1 MAD2L1 MCAT MCM2 MCM5 MECOM MRPL20 NONO PCK2 PHB1 PRPF3 PRPF4 PYCR1 RANBP1 RCC1 RPL17 RPL21 RPL31 RPL36 RPS14 SHMT2 SLC25A6 SNRPD3 TAOK2 UQCRFS1

Column: pone.0005713.s002.xls-Mineri_et_al_Table_S1-Gene_symbol
Caption: mainly aimed at limiting the amount of false predictions. A total of 191 genes (**Table S1**)  191 genes showing consistent and significant differential expression in ρ° vs. ρ+ cells (in both A549 and 143BTK− cell lines). Signal, detection and ratio between ρ° and ρ+ cells are reported along with gene names and accession numbers to Entrez Gene, GenBank and UniGene. A, B and C are the three biological replicates for each condition.(0.20 MB XLS)  Click here for additional data file
Genes (168): ABCG2 ACTR3 AGRN AHSA1 ALDOC AR ARL4C ATP5F1D B2M BCHE BCL9 BLTP1 BSG BTBD2 BTF3 BTG1 C1QBP CALN1 CALR CANX CCL2 CCNE2 CCPG1 CDCP1 CELSR1 CHMP1B COL4A2 COL6A2 CORO1B COX7A2L CREB3 CTBP2 CXCL1 CXCL2 DERL1 DUSP1 EEF2 EIF2S1 EIF2S3 EIF4A1 EIF4B EIF5 EIF5A ELAC2 ELP5 ENO1 ERP29 FADS2 FEZ2 FKBP10 FZD2 GADD45A GINS2 GNS GOLPH3 GOT2 GRN GSPT1 H2AX H2AZ1 HADH HDAC1 HEXA HMGN2 HPCAL1 IDE IDI1 INO80B ITGAE JADE1 JAG1 KRT18 LAMB2 LARS2 LONP1 MAD2L1 MAN2B2 MCAT MCM2 MCM5 MECOM MED13L MPRIP MRPL20 MSMO1 MSX2 MT1X MT2A NET1 NID2 NNMT NONO NOP53 NOP56 NRCAM OS9 OSBPL1A PACSIN2 PACSIN3 PCK2 PFN1 PHB1 PIGN POLR2L POLR3K PRKD3 PRPF3 PRPF4 PTGS2 PTPRO PYCR1 QPCT RABGGTB RANBP1 RBM14 RCC1 RFK RPL17 RPL21 RPL31 RPL36 RPS14 RRAGD RRM2 S100A10 S100A2 SAP18 SEMA3A SHMT2 SLC16A6 SLC25A6 SLC30A9 SLC7A11 SLC9D1 SMARCA1 SNAPC1 SNRNP25 SNRPB SNRPD3 SPTAN1 SRD5A1 SRR STC1 TAOK2 TAX1BP3 THBD THBS1 TJP2 TMPO TNK2 TPMT TPP1 TRMT5 TSPAN3 TSPAN4 TUBA1B TUBA4A UBL3 UPP1 UQCRFS1 USE1 USP10 USP4 VAT1 WDR77 WIPI1 ZNF33B ZWINT
